Paper: PMC10688306
Source: Rummagene, which extracts columns of genes from supplementary tables. Genes are given as human symbols even where the study used another organism, and not in the table's order.

Column: peerj-11-16471-s001.docx-0-gene_symbol
Caption: while 185 were significantly upregulated DEPs with the cutoff —log2(Fold Change)—>0.58 & p-value <0.05 (**Table S1**)  DEPs between ropivacaine-treated groups and control groups in A549 cells  Click here for additional data file
Genes (164): ACAA2 ACAP1 ACAT1 ACAT2 ACOT2 ACOX1 ANXA10 ARPC1A ARPC1B ATP5MG ATP6V1B2 ATP6V1H BCAS2 BLVRA BTF3 BUD31 CBX1 CELF1 CETN2 CHP1 CIAO2B CLNS1A CRTAP CRYZ CYB5A CYP51A1 DAZAP1 DDOST DERL2 DHRS7 DHX29 DNAJB1 DNAJC9 DNM1 EBAG9 ECI1 ECI2 EDC4 ERH ETFA FDPS FKBP11 GAA GALNT7 GANAB GLUD1 GPATCH8 GPX8 GSS GTF2F1 HACD3 HADHA HADHB HBA1 HMGB2 HMGB3 HMOX2 HNRNPAB HP1BP3 HRNR IFITM3 IGF2BP3 IK ITPR3 IWS1 JPT1 KDSR KRT14 KRT16 KRT2 KRT9 LACTB2 LPCAT1 LUC7L2 LYAR MDH2 MGLL MYO1C NANS NASP NCBP1 NCKAP1 NDUFA9 NDUFS7 NIPSNAP1 NME2 NOP16 NPM3 NSDHL NUDCD1 ODR4 OPLAH PADI2 PBDC1 PCNA PDHA1 PDIA5 PEPD PEX19 PFDN2 POLR2I PPID PPM1G PPP1CC PPP6C PRRC2A PRXL2A PSMA2 PSMA6 PTGS2 PTMA PYGB PYGL RAB34 RAB5A RAB6D RANBP1 RBM28 RCOR1 RDH11 RILPL1 RPL8 RPLP2 RPS25 RSU1 S100A10 SCARB2 SCCPDH SDCBP SEC23A SEC61B SERPINB6 SF1 SLC25A1 SLC25A10 SLC25A13 SLC25A24 SLC2A1 SPCS1 SRC SRRM1 STAG2 SYMPK SYNJ2BP TCERG1 TECR TOMM20 TOMM40 TSNAX TXLNA TXNRD1 UBAP2 UBAP2L UBE2I UBE2N UGDH UGP2 VAMP8 VDAC3 WDR82 YBX1 YBX3 ZC3HAV1 ZNRD2

Column: peerj-11-16471-s001.docx-0-gene_symbol_1
Genes (161): ACO1 ADD1 AKR1B1 AKR1B10 ALDH2 ALDOC ANP32B ANP32D ANXA4 ARPC5L ATP2C1 ATP5ME ATP5MF BOLA2 CAPRIN1 CAT CDK5 CENPV CERS2 CFL2 CISD2 CLTA CNBP CNN2 COXFA4 CPS1 CYB5R3 CYCS CYP2S1 DST DYNC1LI2 EBP EEF1A2 EEF1B2 EPHX1 EPN3 EPS8 ESYT2 FAH FASN FBXO21 FDFT1 FDX1 FGFR1OP2 FLII FTO G3BP1 GBE1 GGH GLG1 GNG10 H2AZ1 H2BC11 HDGFL2 HDHD2 HNRNPA0 HPGD HSD17B11 HSD17B12 IDH3A IGF2R JUNB KPNA2 KRT1 KRT10 KRT6A LANCL1 LGALS3BP LSM14A LSM3 LUC7L3 LXN MBOAT7 MED29 MKI67 MT-ATP6 MYADM MYCBP MYDGF MZT2B NCEH1 NDEL1 NDUFA6 NHP2 NIT2 NNT NT5C2 NUP58 PABPC4 PAK4 PAPSS2 PCBD1 PDAP1 PDLIM5 PGAM5 PKM POR PPP1CB PRDX5 PRKCA PRKDC PRPSAP2 PSME3 PTTG1IP RAB13 RBBP4 RBM8A RNPS1 RPL36A RPS27L RPS29 RTRAF RWDD1 SAMM50 SART1 SCAMP1 SDF4 SEC22B SEC24C SERPINB1 SF3A3 SIN3A SLC25A12 SLC25A3 SLC25A6 SLC39A7 SPTAN1 SQLE SRP68 TAGLN TAPBP TBL2 TF TFPI2 TMBIM6 TMEM205 TOMM7 TPM3 TPT1 TRAM1 TRIM28 TSLIG3A TSPAN31 TST TTC1 TUBGCP2 TWF2 UBE2H UBE2S UBL4A UPK1B UPP1 UQCRC1 UQCRC2 UROD VARS1 VAT1 VPS45 XTBD1 ZFP36L1 ZNF185
